Gene lists read by software from the paper's tables and supplementary files (Rummagene). Names were converted to human gene symbols, whatever the organism studied; row order is not kept.

Genes (5): ASXL1, DNMT3A, PPM1D, TET2, TP53
Column: v1.xml-TABLE_1-Gene

Paper: PMC13555161
